Paper: PMC2963154
Gene lists read by software from the paper's tables and supplementary files (Rummagene). Names were converted to human gene symbols, whatever the organism studied; row order is not kept.

Column: v1.xml-TABLE_II-Gene
Genes (15): GAD2 ADRB1 KCNN3 RGS10 GRIA1 GRIN2B SLC6A3 QDPR PAH SLC18A1 HTR5A CRHR1 GLP2R GABRA4 NCS1

Column: v1.xml-TABLE_III-Gene
Genes (18): ADORA1 SLC6A2 SLC18A1 CRH UCP1 PAH NSF NTSR1 NCS1 CRHR1 RGS10 PPARGC1A ADRB1 GRIA1 GLP2R SLC18A2 SLC6A3 KCNN3

Column: v1.xml-TABLE_IV-Gene
Genes (18): SLC6A2 GLP2R UCP1 CALM1 SLC6A4 CRH POMC RGS10 ADRB1 NCS1 PAH GABRP SLC18A1 KCNN3 IGFBP2 GNAS SLC18A2 QDPR
